Paper: PMC8604770
Source: Rummagene, which extracts columns of genes from supplementary tables. Genes are given as human symbols even where the study used another organism, and not in the table's order.

Column: v1.xml-Extended_Table_1-Unnamed_0
Genes (11): ANKRD1 CAVIN2 CENPF CRIM1 DLC1 DUSP1 GAS6 GGH MDFIC TGFB2 TNNT2
